Paper: PMC6317653
Gene lists read by software from the paper's tables and supplementary files (Rummagene). Names were converted to human gene symbols, whatever the organism studied; row order is not kept.

Column: ijmm-43-02-0727.nxml--Gene
Caption: primers were synthesized by Invitrogen; Thermo Fisher Scientific, Inc. and sequences are presented in **Table I**  Primers used for reverse transcription-quantitative polymerase chain reactionNFATc1CtskMMP-9TRAPRunx2OsterixOsteocalcinALPOPGRANKLCA2FGF21GAPDH
Genes (7): GAPDH TNFSF11 TNFRSF11B TRAP MMP9 FGF21 CA2
